Source: Rummagene, which extracts columns of genes from supplementary tables. Genes are given as human symbols even where the study used another organism, and not in the table's order.

Genes (14): CYP1A1, CYP1A2, CYP2A6, CYP3A4, GPX1, GPX3, GPX4, GSTA3, GSTO1, GSTT1, HMOX1, NQO1, SOD1, SOD2
Column: 40104_2025_1210_MOESM1_ESM.docx-0-Table_S1_Primer_sequences_for_hepatic_gene_expression

Paper: PMC12096743
